Paper: PMC9886280
Gene lists read by software from the paper's tables and supplementary files (Rummagene). Names were converted to human gene symbols, whatever the organism studied; row order is not kept.

Column: elife-83138-fig5-data2.xlsx-Sheet1-Unnamed_0
Caption: Depicting original raw data related to Figure 5
Genes (85): ACACA AK3 AKT1S1 ALDH2 ALDOB AOX1 APOA1 APOB AR ARF5 ASL ASNS ATF7 BCL2 CACNA1A CAD CD180 CD276 COL6A1 COL6A3 COX5A COX8A CTSA CYP8B1 DCK DEPTOR ECHS1 EEA1 ENO3 ERCC6 ERN1 FDXR GATM GCLC GDA GNG12 GOT1 GSK3B HIF1A HK2 KMT2D LAMC1 MAP2K3 ME2 MPC2 MYC NAGLU NDUFA12 NOS2 NPR2 NRAS NSD1 ODC1 OGDHL PCK2 PDK1 PDK4 PDPK1 PFKL PIK3R3 PRDX1 PRDX5 PRIM1 PRIM2 PRKAA2 PSAT1 PSMB3 PSPH PTGS1 PTPN5 SDHB SHMT2 SLC3A2 SLC7A5 SMAD3 SOD1 SOS2 SQSTM1 STAT1 THBS1 TPH1 TRAF6 VEGFA XRCC2 ZNF610

Column: elife-83138-fig7-data1.xlsx-Sheet1-Unnamed_0
Caption: Depicting original raw data related to Figure 7
Genes (137): ACTL6A ACTL6B ACTR3B ACTR5 ACTR6 ACTR8 AICDA ASF1A ASF1B ATF2 ATF7IP ATN1 AURKC BABAM1 BABAM2 BACC1 BAHD1 BANP BRD3 BRMS1 BRMS1L CBX7 CBX8 CDC73 CDK17 CDK2 CDK3 CDK5 CDK9 CHEK1 CHRAC1 DAPK3 DMAP1 DPPA3 E2F6 EID1 EID2B ELP2 ELP4 ELP5 ELP6 ENY2 EXOSC2 EXOSC3 EXOSC6 EYA2 EYA3 EYA4 FBL FOXP3 GATAD2A GATAD2B GSE1 GTF2I HAT1 HDAC10 HDAC11 HDGF HIRIP3 HMG20A HMGN1 HMGN2 HMGN3 HMGN4 HMGN5 HSPA1A HSPA1B IKZF1 INO80C INO80E JDP2 KDM8 L3MBTL2 MAPKAPK3 MAX MBD6 MEAF6 MECP2 MEN1 MRGBP MYBBP1A NAP1L1 NAP1L2 NAP1L4 NEK6 NPM2 PAGR1 PCGF1 PCGF2 PCGF3 PCGF5 PCGF6 PHF12 PRDM11 PRDM8 PRMT1 PRMT6 PRMT8 PRR14 RCC1 RIOX2 RNF2 RUVBL1 RUVBL2 SET SIRT2 SIRT6 SIRT7 SS18L2 SUDS3 SUPT3H SUZ12 TADA1 TADA3 TDG TNP1 TSSK6 TYW5 UBE2A UBE2B UBE2D1 UBE2D3 UBE2E1 UBE2H UBE2N UBE2T UCHL5 UIMC1 USP12 USP21 USP46 VRK1 WAC WDR5 WDR82 YAF2 YEATS4

Column: elife-83138-fig7-data2.xlsx-Sheet1-Unnamed_0
Caption: Depicting original raw data related to Figure 7
Genes (126): ACACA ACAP2 AK3 AKT1S1 ALDH2 ALDOA ALDOB AOX1 APOA1 APOB AR ARF5 ARID2 ASL ASNS ATF4 ATF7 ATOX1 BCL2 CAB39 CACNA1A CAD CD180 CD276 COL6A1 COL6A3 COX5A COX6B1 COX8A CTPS1 CTSA CYP8B1 DCK DEPTOR ECHS1 EEA1 ENO1 ENO3 ERCC6 ERN1 FDXR GATM GCLC GDA GLUL GMPS GNG12 GOT1 GPX1 GSK3B HEXA HIF1A HK2 IMPDH1 IMPDH2 JAK2 KMT2D LAMC1 MAP2K3 MAPK1 ME2 MPC2 MTF1 MYC NADK NAGLU NCOA2 NDUFA12 NEDD8 NFAT5 NME2 NOS2 NPR2 NRAS NSD1 ODC1 OGDHL PCK2 PDK1 PDK4 PDPK1 PFKL PGD PHGDH PIK3R3 PKM PRDX1 PRDX5 PRIM1 PRIM2 PRKAA2 PSAT1 PSMB3 PSPH PTGS1 PTK2 PTPN5 RANBP2 RELA RPLP0 RUNX1 SDHB SHMT2 SLC16A1 SLC25A1 SLC3A2 SLC7A5 SMAD3 SOD1 SOS2 SQSTM1 SREBF2 STAT1 STAT3 STAT5A STAT6 TECR THBS1 TKT TPH1 TRAF6 VEGFA XDH XRCC2 YWHAZ ZNF610

Column: elife-83138-fig6-data1.xlsx-Sheet1-Unnamed_0
Caption: Depicting original raw data related to Figure 6
Genes (59): ATP6V1F BIRC3 BUB1 BUB1B CCNA2 CCNB2 CD68 CDC20 COL6A1 COL6A3 COX4I1 COX5B COXFA4 CPT1A CTSD CTSL FANCI FLT1 GPX4 HLA-E IL4I1 IL6 KIF2C LAMA4 LAMTOR2 LDHB MAP1LC3B MGST3 MYBL2 MYCN NCAPH NDUFA13 NDUFB10 NDUFB11 NDUFB4 NDUFS8 NQO1 NT5E PDGFB PLK1 PNP POLE PRIM1 PSMC1 PTGES RAD51 RPL23 SHMT1 SLC16A3 SLC16A6 THBS2 TXN TXN2 TYMP UBE2C UPP1 UQCR11 UQCRQ ZNF675

Column: elife-83138-fig5-data3.xlsx-Sheet1-Unnamed_0
Caption: Depicting original raw data related to Figure 5
Genes (126): ANP32B APEX1 ARID2 ARID4B ARRB1 ATF2 ATRX BAZ1A BAZ2B BCOR BPTF BRD10 BRD4 BRD8 BRDT BRWD1 CBX1 CBX5 CREBBP DNMT3A DPF2 EHMT2 ELP3 ENY2 EP300 EPC2 ERCC6 EXOSC1 EXOSC6 EXOSC7 FBL GADD45A GADD45G GTF3C4 H1-10 HDAC3 HDAC4 HDAC8 HDAC9 HIRA HLCS HMGA1 HMGN3 HR ING2 JAK2 KDM2A KDM5A KMT2C KMT2D L3MBTL2 MACROH2A2 MBD3 MOV10 MSH6 MTA3 NCOA2 NFYC NOC2L NSD1 NSD2 NUCLEOLIN PARP12 PARP2 PBRM1 PCGF1 PCGF5 PHF20 PHRF1 PKM PPM1G PRDM1 PRDM5 PRKAA2 PRKCA PRKDC PRMT1 PRMT2 PRMT9 PYGO2 RAI1 RBBP7 RPS6KA3 RRP8 SAP30L SETD2 SFPQ SIRT3 SKP1 SMARCA2 SMARCD2 SMARCD3 SNAI2 SND1 SP1 SP100 SPOP SS18L1 STK4 SUDS3 TIPARP TLE1 TNKS TNKS2 TOP2B TP53BP1 TRIM24 TRIM27 TRIM28 TRRAP TTK UBE2E1 UBR7 USP12 USP15 USP22 USP7 VPS72 VRK1 WDR77 YWHAZ ZMYM2 ZMYM3 ZNF687 ZNHIT1 ZZZ3

Column: elife-83138-fig5-data1.xlsx-Sheet1-node1
Caption: Depicting original raw data related to Figure 5
Genes (126): AK3 AKT1S1 ALDOB ANXA6 AOX1 APOA1 APOB AR ARRB1 ASNS ATF2 ATF7 ATRX BCL2 BMPR1A BMPR2 BRDT BRWD1 CACNA1A CBX1 CBX5 CCN2 CD276 COL12A1 COL1A1 COL3A1 COL5A1 COL6A1 COL6A3 COX5A COX8A DEPTOR DNMT3A DPF2 ECHS1 EEA1 ELP3 ENO3 EPC2 ERCC6 ERN1 EXOSC1 EXOSC6 FDXR FGFR1 FGFR2 FN1 FOS GADD45A GATM GDA GOT1 H1-10 HDAC4 HDAC8 HDAC9 HIF1A HIRA HK2 HMGA1 IGF1R JAK2 KMT2D L3MBTL2 LAMC1 MACROH2A2 MBD3 MMP10 MMP2 MOV10 MSH6 MYC NADK NOC2L NOS2 NRAS PARP12 PARP2 PCGF1 PCGF5 PCK2 PDK1 PDPK1 PIK3R3 PRDM1 PRDM5 PRDX1 PRIM1 PRKCA PRKDC PRMT2 PSAT1 PSPH PTGS1 PTK2 PTPN5 PYGO2 RRP8 RUNX1 SERPINH1 SETD2 SIRT3 SLC16A1 SLC3A2 SMAD3 SMAD6 SMARCA2 SMARCD3 SNAI2 SOX9 SP1 SP100 SPARC SQSTM1 SS18L1 STAT1 STAT3 TFIP11 TGFBR1 TGFBR2 THBS1 TNKS TP53BP1 TTK USP12 VCAM1

Column: elife-83138-fig5-data1.xlsx-Sheet1-node2
Caption: Depicting original raw data related to Figure 5
Genes (127): APOA1 APOB ATF7 ATRX BMPR1A BMPR2 BRWD1 CBX1 CBX5 CCN2 COL1A1 COL3A1 COL5A1 COL6A1 COL6A3 COX8A CYP8B1 DCK DEPTOR DNMT3A ECHS1 ENO3 EXOSC6 EXOSC7 FDXR FGFR1 FGFR2 FN1 FOS GADD45A GDA GOT1 GTF3C4 HDAC4 HDAC8 HDAC9 HIF1A HIRA HK2 HMGA1 IGF1R ING2 JAK2 KMT2D L3MBTL2 LAMC1 MACROH2A2 MBD3 ME2 MMP10 MMP2 MOV10 MPC2 MSH6 MYC NOC2L NOS2 NRAS NSD2 OGDHL PARP2 PCGF1 PCGF5 PCK2 PDK1 PDK4 PDPK1 PIK3R3 PRDM1 PRDX1 PRIM1 PRIM2 PRKAA2 PRKCA PRKDC PRMT2 PSAT1 PSPH PTGS1 PTK2 PYGO2 RPS6KA3 RRP8 RUNX1 SERPINH1 SETD2 SHMT2 SIRT3 SLC16A1 SLC3A2 SLC7A5 SMAD3 SMAD6 SMARCA2 SMARCD3 SNAI2 SOX9 SP1 SP100 SPARC SQSTM1 SS18L1 STAT1 STAT3 STK4 TGFBR1 TGFBR2 THBS1 TIPARP TLE1 TNC TNKS TNKS2 TP53BP1 TPH1 TRAF6 TTK TUFT1 USP12 USP22 VCAM1 VEGFA VRK1 WDR77 XDH XRCC2 ZMYM3

Column: elife-83138-fig6-data2.xlsx-Sheet1-Unnamed_0
Caption: Depicting original raw data related to Figure 6
Genes (257): ABRAXAS1 ABRAXAS2 ADNP AIRE ALKBH1 APEX1 APOBEC3C ARID4A ARID4B ARRB1 ASF1B ASXL2 ATAT1 ATF2 ATF7IP ATR ATRX AURKB BACC1 BAZ1A BCOR BMAL1 BMI1 BRD4 BRPF1 BRWD1 BRWD3 BTD BUB1 CBX2 CBX3 CBX4 CBX6 CDC73 CDYL CHD1 CHD1L CHD4 CHD9 CHEK1 CHUK CIT CSNK2A1 CUL2 CUL3 DAPK3 DDB2 DDX21 DDX50 DNAJC1 DNMT1 DOT1L DPF2 EID1 EXOSC6 EXOSC8 EYA1 EYA3 EYA4 EZH1 FBL FBRS FMR1 FXR1 GADD45A GADD45B GAPDH GATAD1 GATAD2B GDAP2 GSE1 H1-0 H1-10 H2AX H2AZ2 HAT1 HCFC2 HDAC1 HDAC10 HDAC11 HDAC4 HDAC5 HDAC9 HELLS HLTF HMG20B HMGA2 HMGB1 HMGB3 HSPA1A HSPA1B HUWE1 ING2 ING3 INO80B INO80D INTS12 JADE1 JDP2 JMJD6 KANSL3 KAT2A KAT6B KAT7 KAT8 KDM3A KDM3B KDM4A KDM4B KDM4C KDM4E KDM5A KDM5B KDM5C KDM6A KMT2A KMT2C KMT2E L3MBTL2 LEO1 MACROH2A2 MASTL MAX MBD2 MBD3 MBD4 MCRS1 MLLT1 MORF4L1 MORF4L2 MOV10 MSL3 MTA1 MYBBP1A MYO1C NAA60 NASP NCOA6 NCOR1 NEK6 NFYB NFYC NIPBL NSD1 NSD3 PARP12 PARP6 PARP8 PARP9 PBK PCGF5 PHF1 PHF10 PHF6 POGZ POLR1B PPP2CA PPP4R2 PRDM1 PRDM4 PRKAA1 PRKAB1 PRKAB2 PRKAG1 PRKAG2 PRKCA PRKCB PRMT6 PRMT7 PRPF31 PRR14 RAD51 RAD54L RAI1 RB1 RBBP4 RBBP5 RBX1 RCOR1 RCOR3 RLIM RNF2 RNF20 RPS6KA3 RSF1 RUVBL1 RUVBL2 RYBP SAP130 SAP30 SCMH1 SETD2 SETD3 SETD5 SETD6 SETD7 SF3B1 SFMBT2 SFPQ SIN3A SMARCA2 SMARCA4 SMARCA5 SMNDC1 SMYD4 SMYD5 SNAI2 SND1 SP1 SPOP SRSF1 SS18L2 SUPT6H SUV39H1 TAF1 TAF15 TAF6 TAF9 TBL1X TBL1Y TDG TDRKH TEX10 TIPARP TLE1 TLK2 TNKS TOP2A TRIM27 TRIM33 TRIM66 TSSK6 TTK UBE2D3 UBE2E1 UBE2H UBN1 UBR2 UBR5 UHRF2 UIMC1 USP12 USP22 USP3 USP36 USP49 WAC WDR5 WDR77 WDR82 WSB2 YEATS2 YWHAB ZMYM2 ZMYM3 ZNF217 ZNF516

Column: elife-83138-fig4-data1.xlsx-Sheet1-gene_symbol
Caption: Depicting original raw data related to Figure 4
Genes (2404): AAAS AACS AARS1 AATF ABCA1 ABCA5 ABCB1 ABCB7 ABCC4 ABCE1 ABHD13 ABHD14B ABHD17A ABHD17B ABI2 ABL2 ABR ABTB2 ACACA ACADS ACAP2 ACE2 ACOT7 ACP1 ACSBG1 ACSL3 ACSL4 ACSS2 ACTA2 ACTB ACTBL2 ACTR1B ACTR2 ADAM12 ADAM9 ADAMTS1 ADAMTS14 ADAMTS4 ADAMTS7 ADAR ADARB1 ADCY3 ADGRL2 ADIPOR2 ADISSP ADORA1 ADSS1 AFF2 AFF3 AFF4 AGA AGGF1 AGL AGO1 AGO2 AGO4 AGPAT3 AGPAT4 AGPS AGRN AHCTF1 AHCY AHCYL1 AHCYL2 AHI1 AHNAK AHNAK2 AHSA1 AIFM2 AJUBA AK3 AKAP10 AKAP11 AKR1A1 AKR7A2 AKT1S1 ALAS1 ALDH18A1 ALDH1A1 ALDH1L2 ALDH2 ALDH7A1 ALDOA ALDOB ALDOC ALG12 ALKBH5 ALMS1 ALPG ALPI ALS2CL ALYREF AMFR AMOTL1 AMY2B AMZ1 ANAPC1 ANAPC2 ANAPC5 ANK1 ANK2 ANKFY1 ANKHD1 ANKHD1-EIF4EBP3 ANKMY2 ANKRD28 ANKRD34A ANKRD50 ANKRD52 ANKRD54 ANO10 ANO3 ANO6 ANP32B ANTXR2 ANXA1 ANXA2 ANXA3 ANXA6 ANXA8L1 AOX1 AP1AR AP2A2 AP2B1 AP3M1 APBB2 APEH APEX1 APLN APLP1 APOA1 APOB AQP5 AQR AR ARAP2 ARCN1 AREL1 ARF3 ARF5 ARFGEF3 ARFIP1 ARHGAP18 ARHGAP22 ARHGAP24 ARHGAP26 ARHGAP29 ARHGAP31 ARHGAP32 ARHGAP35 ARHGAP39 ARHGAP42 ARHGAP5 ARHGEF11 ARHGEF12 ARHGEF19 ARHGEF2 ARHGEF40 ARID2 ARID4B ARID5A ARID5B ARIH1 ARIH2 ARL1 ARL10 ARL13B ARL15 ARL2 ARL4A ARL5A ARL6IP4 ARL6IP5 ARL8B ARMCX1 ARMCX2 ARPC3 ARPC5L ARRB1 ARRDC3 ARVCF ASCC2 ASCC3 ASL ASNS ASPN ASTE1 ATF1 ATF2 ATF3 ATF4 ATF6 ATF7 ATG5 ATG9B ATL1 ATOSA ATOX1 ATP13A3 ATP1A1 ATP1B3 ATP2A2 ATP2B1 ATP2C1 ATP5MC2 ATP5MC3 ATP5MG ATP5MK ATP6V0A2 ATP6V0B ATP6V0C ATP6V1A ATP6V1C1 ATP6V1H ATP8A1 ATP8B2 ATRAID ATRN ATRX ATXN2 ATXN2L AUP1 AXL AZIN2 B3GALNT1 B3GALNT2 B3GAT3 B4GALNT1 B4GALNT4 B4GALT1 B4GALT5 B4GALT7 B4GAT1 BAALC BAG3 BAIAP2 BASP1 BAX BAZ1A BAZ2B BBX BCAP31 BCL2 BCL2L2 BCL7A BCL7C BCOR BDH2 BEND3 BEND5 BEST1 BEX3 BFAR BIN1 BIRC6 BLM BLMH BLOC1S1 BLTP3B BLVRB BMPR1A BMPR2 BNIP3 BNIP3L BORCS8 BPIFB4 BPNT2 BPTF BRD10 BRD4 BRD8 BRDT BRF1 BRF2 BRSK1 BRWD1 BSDC1 BTAF1 BTBD7 BTBD8 BTBD9 BTG2 BTRC C10orf88 C11orf24 C12orf57 C14orf132 C1QTNF5 C1QTNF6 C1orf198 C22orf39 C2orf68 C3 C6orf120 C6orf62 C9orf72 C9orf85 CAB39 CACNA1A CAD CADM1 CADPS CALD1 CALHM2 CALM1 CALM2 CALR CALU CAMK2B CANX CAPN2 CAPN5 CAPZA1 CARD10 CARF CARS1 CASK CATSPERH CAVIN3 CBFB CBLB CBR1 CBX1 CBX5 CCAR1 CCAR2 CCDC124 CCDC13 CCDC186 CCDC25 CCDC43 CCDC6 CCDC80 CCDC82 CCDC85B CCDC88B CCN1 CCN2 CCNB1 CCNF CCNG1 CCNG2 CCNI CCNL1 CCNT2 CCNY CCS CCT5 CCT7 CCT8 CD109 CD164 CD180 CD24 CD276 CD2AP CD81 CDC123 CDC27 CDC34 CDC42BPA CDC42BPB CDC42EP3 CDC42EP4 CDC42SE2 CDC50A CDH13 CDH17 CDH2 CDHR1 CDIP1 CDK10 CDK15 CDK16 CDK2AP1 CDK4 CDK5R1 CDK5RAP1 CDKN2AIP CDKN2C CDS2 CDV3 CEBPG CEBPZ CELA2B CELF3 CENPB CENPV CEP250 CEP76 CES1 CFAP126 CFAP157 CFB CFL1 CGGBP1 CGRRF1 CHAC1 CHAMP1 CHCHD3 CHFR CHIC1 CHKA CHMP1A CHN2 CHPF CHPF2 CHRNA1 CHST11 CHST12 CHURC1 CHURC1-FNTB CIAPIN1 CIBAR1 CILK1 CITED2 CKAP4 CKB CKMT1B CLDN12 CLDN23 CLIC4 CLIC5 CLINT1 CLK1 CLK2 CLK4 CLPP CLSTN1 CLTA CLUH CMAS CMIP CMPK2 CMTM7 CMTR2 CNIH1 CNN3 CNNM1 CNNM3 CNOT12 CNOT2 CNOT7 CNPY2 COG5 COL12A1 COL18A1 COL1A1 COL3A1 COL4A5 COL5A1 COL6A1 COL6A3 COMMD3 COPG2 COPS4 COPZ1 CORO1B CORO2A COX20 COX5A COX6B1 COX8A CP CPA1 CPD CPLANE1 CPM CPNE3 CPOX CPT1C CRB1 CREBBP CREBZF CRIM1 CRKL CRTC1 CSAD CSF1R CSGALNACT2 CSNK1A1 CSNK1G2 CSNK2A3 CSRNP1 CSRP2 CSRP3 CSTF2 CTDP1 CTDSP2 CTDSPL2 CTIF CTNNAL1 CTNNB1 CTNNBL1 CTPS1 CTSA CTSF CTSH CTSO CTTNBP2NL CTXN1 CXXC5 CYB561D1 CYB561D2 CYB5D1 CYB5R1 CYB5R3 CYB5R4 CYP26B1 CYP4F3 CYP4F8 CYP8B1 CYSTM1 CZIB DAB2 DAD1 DAZAP1 DBF4 DCAF1 DCAF12 DCAF8 DCBLD2 DCK DCLK1 DCTN2 DCTN3 DCUN1D1 DCUN1D4 DCXR DDAH1 DDHD1 DDI2 DDX19A DDX19B DDX31 DDX54 DDX6 DENND10 DENND1B DENND2A DENND6B DEPDC5 DEPTOR DESI1 DESI2 DEXI DGAT1 DGCR8 DGKZ DHCR24 DHFR2 DHRS13 DHRS3 DHRS9 DHX34 DHX40 DIAPH3 DIP2A DIPK1A DIPK1B DIPK2A DLG1 DLG4 DLGAP2 DLGAP4 DLX2 DMPK DMWD DNAI4 DNAJA1 DNAJA3 DNAJB6 DNAJB9 DNAJC10 DNAJC16 DNAJC18 DNM1 DNMT3A DNPEP DNTTIP1 DOCK1 DOCK11 DOCK5 DOHH DOP1A DPEP3 DPF2 DPH2 DPP3 DPYD DPYSL3 DRAP1 DRC4 DRP2 DSC2 DSEL DST DTNA DTWD1 DTX4 DUS1L DUSP1 DUSP3 DUSP4 DYNC1H1 DYNLL2 DYRK3 DYSF E2F1 E2F4 E4F1 EAF1 EBAG9 EBF3 EBNA1BP2 ECD ECH1 ECHS1 ECPAS EDC3 EDEM1 EDEM2 EDEM3 EDF1 EDRF1 EEA1 EEF1AKMT2 EEIG2 EFNA5 EFR3A EFTUD2 EGLN1 EGLN3 EHBP1L1 EHD4 EHMT2 EIF1AD EIF2S3 EIF3A EIF3M EIF4A1 EIF4E3 EIF4EBP3 EIF4G2 EIF5 EIF6 ELAPOR2 ELF1 ELF2 ELK3 ELL2 ELOB ELOVL1 ELOVL5 ELOVL7 ELP3 EMC10 EMC2 EMC6 EML3 EMP1 EMP2 EMP3 EN1 ENHO ENO1 ENO2 ENO3 ENPP4 ENPP5 ENSA ENY2 EP300 EPB41L3 EPB41L4B EPC2 EPG5 EPHA5 EPHB6 EPHX1 EPN3 EPRS1 EPS8 EPS8L2 ERAL1 ERAP1 ERC1 ERCC2 ERCC6 ERCC6L2 ERGIC1 ERGIC3 ERH ERI1 ERLIN1 ERLIN2 ERMP1 ERN1 ERO1A ERO1B ESCO1 ESYT1 ESYT2 ETF1 ETFB ETNK1 ETS2 ETV5 ETV6 EVA1B EWSR1 EXOC6 EXOC6B EXOC8 EXOSC1 EXOSC6 EXOSC7 EZR FAABTP FABP2 FADS1 FAM110B FAM117B FAM120C FAM131B FAM133B FAM149B1 FAM171A2 FAM193A FAM234A FAM3A FAM53C FAM91A1 FAR1 FARP2 FAT1 FAT4 FBL FBLN2 FBXL12 FBXL5 FBXO2 FBXO42 FBXW11 FDXR FEM1B FERMT2 FGD1 FGD3 FGF12 FGFR1 FGFR2 FHIP2A FHL1 FILIP1L FIS1 FJX1 FKBP1A FKBP2 FKBP3 FKBP5 FKBP7 FKBP9 FKTN FLCN FLNA FLNB FLNC FLRT2 FLRT3 FMNL2 FMNL3 FMOD FN1 FNBP1 FNBP1L FNDC3A FNTB FOS FOSL2 FOXC2 FOXF2 FOXJ3 FOXK1 FOXK2 FOXO6 FOXRED2 FOXS1 FRMD6 FRYL FSCN1 FSIP2 FTH1 FTL FUCA1 FUS FYN FYTTD1 FZD2 FZD6 FZD8 GABARAPL2 GADD45A GADD45G GALK1 GALK2 GALNT11 GALNT17 GALNT6 GALNT7 GAREM1 GAS2L3 GAS6 GATA3 GATM GBE1 GBF1 GBP3 GBP4 GBP6 GCLC GCNT1 GCOM1 GDA GFPT1 GFPT2 GGT7 GHITM GID4 GIPR GJA1 GJB4 GJC1 GKAP1 GLCE GLE1 GLG1 GLI3 GLMP GLRX3 GLT8D2 GLUL GMCL2 GMPS GNA12 GNA13 GNAI3 GNAS GNB1L GNB5 GNG12 GNPDA2 GNPNAT1 GNPTAB GNPTG GOLGA4 GOLPH3 GOLPH3L GOSR1 GOSR2 GOT1 GPAM GPC3 GPC4 GPR137B GPR68 GPR85 GPRC5B GPRC5C GPSM2 GPT2 GPX1 GRAMD1B GRB10 GRIA1 GRIA3 GSK3B GSN GSTA5 GSTM2 GSTM3 GSTM4 GSTM5 GSTP1 GTF2A1 GTF2A2 GTF2B GTF2E2 GTF2F1 GTF2H2C GTF3C1 GTF3C2 GTF3C4 GTPBP2 GYS1 H1-10 H2AC18 H2BC3 H3-3A H3-3B H4C12 H4C16 H4C2 HABP2 HACL2 HADHA HARBI1 HDAC3 HDAC4 HDAC8 HDAC9 HDDC2 HDHD5 HDLBP HEATR5A HECTD4 HERC3 HERPUD1 HES1 HEXA HIBADH HID1 HIF1A HIPK1 HIPK3 HIRA HK2 HLA-F HLCS HMCES HMGA1 HMGN3 HMOX2 HNRNPA1 HNRNPA1L3 HNRNPA2B1 HNRNPD HNRNPDL HNRNPH1 HNRNPM HOATZ HOMER2 HOOK2 HOXA10 HOXA2 HOXA3 HOXA9 HOXB13 HOXD10 HPCAL1 HR HROB HS6ST2 HSP90AB1 HSP90B1 HSPA1L HSPA4L HSPA5 HSPA8 HSPA9 HSPH1 HTATIP2 HTT HYOU1 ID1 ID2 ID3 ID4 IER2 IER5 IER5L IFIT2 IFITM2 IFRD1 IFT172 IFT22 IFT38 IFT43 IFT74 IGF1R IGF2BP2 IGF2R IGFBP7 IGIP IGSF10 IGSF3 IGSF9B IL13RA1 IL32 IMMP2L IMPA2 IMPDH1 IMPDH2 INF2 ING2 INPP4A INSYN1 INTS6 INTS6L INTS7 IPO11 IPO4 IPO5 IPO8 IQCB1 IQGAP1 IQSEC1 IRAK1 IRAK1BP1 IRAK4 IRF2BP1 ISL2 ISOC1 ITGA10 ITGA5 ITGA6 ITGAV ITM2B ITM2C ITPK1 ITSN1 IVNS1ABP JAG2 JAK2 JAK3 JMY KALRN KAT14 KBTBD2 KBTBD7 KCNAB2 KCNAB3 KCNC3 KCNJ14 KCNMB4 KCTD1 KCTD10 KCTD17 KDELR1 KDM2A KDM5A KHDC1 KHK KIAA0319L KIAA0513 KIAA1191 KICS2 KIF1C KIF21B KIF26B KIF5B KIZ KLF13 KLF16 KLF4 KLF9 KLHDC8A KLHL21 KLHL24 KLHL7 KMT2C KMT2D KMT5A KPNA1 KPNA6 KPTN KREMEN1 KRT15 KRT16 KRT8 KRT80 L3MBTL2 LAMA5 LAMB2 LAMB3 LAMC1 LAMC2 LAMP1 LANCL3 LAPTM4A LARP1 LARP4 LARP4B LARS1 LASP1 LAT2 LCE1D LCMT2 LCORL LCTL LDB1 LDB3 LENG8 LFNG LGALS1 LHFPL2 LIG1 LIMCH1 LIMD1 LIMK1 LIMS1 LIN7C LMAN1 LMBRD2 LMCD1 LMNA LMO4 LMO7 LMTK1 LNPK LNX1 LOC102724594 LONRF3 LOX LOXL1 LOXL2 LOXL3 LPCAT1 LPCAT2 LPIN2 LPP LRATD2 LRBA LRFN4 LRIG1 LRIG2 LRIG3 LRP12 LRP5 LRP8 LRPAP1 LRR1 LRRC25 LRRC41 LRRC58 LRRC59 LRRC8B LRRC8E LRRFIP1 LRRN3 LRTOMT LSM14B LSM7 LSS LST1 LTBP3 LTV1 LUC7L3 LYAR LZIC LZTR1 LZTS2 MAB21L2 MACC1 MACF1 MACROD2 MACROH2A2 MADD MAF MAFA MAGED1 MAGI1 MAGT1 MAMDC2 MANF MAOA MAP1LC3A MAP2 MAP2K3 MAP3K1 MAP3K2 MAP3K5 MAP4K4 MAPK1 MAPK12 MAPK14 MAPK8IP3 MAPKAPK2 MAPRE2 MARCKSL1 MARK1 MATN4 MBD3 MBNL2 MBTPS2 MC1R MCC MCM4 MCM7 MCM9 MCOLN1 MCRIP1 MCTP1 MCTS1 ME1 ME2 ME3 MED12 MED18 MED21 MED4 MEF2C MEF2D MEGF8 MET METTL26 METTL3 MEX3B MFAP3L MFHAS1 MFSD1 MFSD6 MGAM MGAT3 MGAT4A MGAT5 MGMT MIB1 MICALL1 MICOS10 MIEF1 MIER1 MIF MINDY2 MINDY4 MITF MKNK1 MLLT11 MMAA MMD MME MMGT1 MMP10 MMP13 MMP14 MMP15 MMP19 MMP2 MMUT MOB1A MOB4 MOGS MORC3 MOSPD1 MOV10 MPC2 MPDZ MPHOSPH10 MPP1 MPV17 MROH1 MROH7 MRPL51 MRPL54 MRPS25 MRPS34 MSH6 MSN MSR1 MT-ND6 MT2A MTA3 MTDH MTF1 MTHFD1L MTHFD2 MTM1 MTMR14 MTMR2 MTPAP MTPN MTR MTSS2 MTX1 MVB12B MXRA7 MXRA8 MYC MYH10 MYLIP MYLK3 MYO1D MYO6 MYO7B MYO9B MYRF MYT1L NAA25 NAA38 NAA50 NAAA NADK NAGA NAGLU NAMPT NARS1 NAV1 NBPF3 NCEH1 NCKAP5L NCKIPSD NCOA2 NDRG2 NDRG4 NDUFA12 NDUFAB1 NDUFB6 NDUFS2 NDUFV2 NEB NEBL NECAP1 NECTIN2 NEDD4 NEDD4L NEDD8 NEGR1 NEK1 NEK7 NEK8 NENF NEO1 NEURL1 NEXN NFAT5 NFIX NFKBIL1 NFYA NFYC NHLRC3 NHS NHSL1 NIBAN1 NIBAN3 NINL NIPAL1 NIT2 NKAIN1 NKAP NKX2-3 NLRC3 NME2 NME3 NMNAT2 NMT2 NOA1 NOC2L NOD1 NOL10 NOMO2 NONO NOP10 NOP53 NOP56 NOS1AP NOS2 NOVA1 NPAS3 NPAT NPEPL1 NPR2 NPTXR NR1D1 NR2C2 NR2F2 NR2F6 NR3C1 NRAP NRAS NRBP1 NRBP2 NRCAM NRP1 NRP2 NSD1 NSD2 NSFL1C NSUN3 NSUN4 NT5C NT5C2 NTAN1 NTMT1 NTN1 NUCLEOLIN NUDCD1 NUP188 NUP58 NUP98 NUPR1 NUTF2 NVL NXF1 NXN OARD1 OAZ1 ODC1 OGDHL OGFRL1 OGN OLFML3 OPA1 OPRM1 ORC6 ORMDL2 OSBP OSBPL8 OSTC OTUB1 OTUB2 OTUD1 OTUD7B OXR1 P2RX2 P3H3 P3H4 P4HB PABPC1 PABPC3 PABPN1 PACS1 PACSIN3 PAK6 PALLD PALS1 PAM16 PAPOLA PAPPA2 PAPSS2 PAQR3 PAQR4 PARD3 PARD6B PARM1 PARP12 PARP2 PATJ PATL1 PAXBP1 PBRM1 PC PCBP1 PCBP4 PCDHB1 PCDHB16 PCF11 PCGF1 PCGF5 PCK2 PCOLCE2 PCSK6 PCSK9 PCYT1B PDE1B PDE1C PDE2A PDE4B PDE8A PDHB PDIA4 PDIA6 PDK1 PDK4 PDPK1 PDS5B PDZD8 PEX11B PEX19 PEX26 PEX3 PFDN6 PFKL PGAM1 PGD PGLS PGM1 PGM2L1 PGM3 PGRMC1 PHACTR4 PHB2 PHF20 PHGDH PHLDA3 PHLDB2 PHOSPHO1 PHRF1 PHTF1 PHYH PI4KA PICK1 PIEZO2 PIGA PIGN PIGP PIK3R3 PIM1 PIR PITPNA PITRM1 PKD1 PKD2 PKM PKMYT1 PKNOX1 PKNOX2 PKP3 PKP4 PLAGL2 PLCE1 PLD1 PLD3 PLEC PLEKHA2 PLEKHG2 PLEKHG5 PLEKHH2 PLEKHH3 PLEKHM1 PLEKHM3 PLEKHO1 PLOD3 PLP2 PLPP1 PLPP5 PMEPA1 PMP22 PMPCA PNISR PNPLA4 PNPLA8 PNRC1 POLR1A POLR1D POLR2A POLR2B POLR2E POLR3B POLR3GL POMGNT1 POMGNT2 PON2 POR POSTN POTEJ PPAN PPARA PPARD PPFIBP1 PPIC PPID PPIG PPIL2 PPIL3 PPIP5K1 PPM1D PPM1E PPM1G PPP1R12C PPP1R14A PPP1R15B PPP1R18 PPP1R2 PPP1R8 PPP2R5B PPP2R5C PPP2R5E PPP3CA PPP5C PPP6R3 PPT2 PRAG1 PRCP PRDM1 PRDM5 PRDX1 PRDX5 PRELID1 PRIM1 PRIM2 PRKAA2 PRKACB PRKAR1A PRKAR2A PRKCA PRKDC PRKG2 PRKRA PRMT1 PRMT2 PRMT9 PRNP PRP4K PRPF18 PRPF19 PRPF3 PRPF38B PRPF39 PRR11 PRR12 PRR7 PRRC2B PRXL2C PSAT1 PSKH1 PSMA2 PSMA4 PSMB3 PSMB4 PSMB5 PSMB6 PSMC3 PSMC4 PSMC5 PSMD11 PSMD12 PSMD6 PSMD8 PSME4 PSPH PSRC1 PTBP1 PTBP2 PTBP3 PTCH1 PTGER1 PTGS1 PTK2 PTK2B PTMA PTMS PTOV1 PTP4A2 PTP4A3 PTPDC1 PTPMT1 PTPN20 PTPN5 PTPRN PTPRN2 PTPRU PTPRZ1 PTRHD1 PTX3 PUM2 PUM3 PURG PWP2 PWWP2A PYGB PYGO2 QTMAN R3HDM1 R3HDM4 RAB10 RAB11B RAB11FIP1 RAB11FIP3 RAB11FIP5 RAB18 RAB1A RAB28 RAB31 RAB33A RAB3B RAB3GAP1 RAB5A RAB6A RAB6B RAB7A RAB8B RABEP1 RABGAP1 RABGAP1L RAD21 RAD23B RAD51C RAI1 RALA RALGAPA2 RALGAPB RALGPS1 RALGPS2 RANBP1 RANBP10 RANBP17 RANBP2 RANBP6 RAP1GAP2 RAP1GDS1 RAPGEF1 RAPH1 RASD2 RASGEF1A RASIP1 RASL11A RASSF3 RAVER1 RBBP7 RBBP9 RBFOX2 RBM12B RBM25 RBM38 RBM39 RBM4 RBM42 RBM5 RBMS1 RBMX RBPJ RBPMS2 RCHY1 RCN2 RDX REEP1 REEP3 REEP5 RELA RELT REXO1 RFK RGL3 RGMA RHBDD1 RHBDD2 RHBDF1 RHEB RHOQ RHOU RIGI RIMOC1 RIN1 RIN2 RIOK3 RMC1 RNASEK RND3 RNF10 RNF103 RNF114 RNF138 RNF14 RNF144B RNF149 RNF185 RNF215 RNF38 RNF4 RNF6 ROMO1 RORB RORC RP2 RPF2 RPL11 RPL13A RPL14 RPL18 RPL27 RPL5 RPLP0 RPRD1A RPS11 RPS17 RPS21 RPS3A RPS6KA2 RPS6KA3 RPS6KA6 RPS6KC1 RPS9 RPUSD4 RRAGA RREB1 RRM2B RRP8 RSAD2 RSPO3 RSRP1 RTN3 RTN4IP1 RUNDC3A RUNX1 S100A10 S100A3 S100A4 S100A6 SAA2 SACK1H SAMD1 SAMD12 SAMD14 SAMD4B SAMD8 SAMHD1 SAP30L SAR1B SBF1 SBNO1 SBNO2 SBSN SCAF1 SCAND1 SCARA3 SCARF2 SCN2A SCNN1A SCP2 SCRIB SCUBE2 SCX SCYL2 SDAD1 SDCBP SDCCAG8 SDF2 SDF2L1 SDHB SEC16A SEC22A SEC22B SEC23A SEC23B SEC24C SEC24D SEC61A1 SEC63 SECISBP2L SEH1L SEL1L SELENOI SELENOP SELENOT SELP SEMA3C SEMA3F SENP6 SERF2 SERP1 SERPINB10 SERPINE1 SERPING1 SERPINH1 SESN2 SESN3 SETBP1 SETD2 SF3A1 SFPQ SFSWAP SFXN5 SGCE SGPL1 SGPP1 SGSM2 SH2B2 SH3GLB2 SH3PXD2A SH3PXD2B SHC1 SHC2 SHISA4 SHISA9 SHMT2 SHOC2 SHOX2 SHPK SI SIAH2 SIL1 SIM2 SINHCAF SIPA1 SIRAL1 SIRT3 SIX1 SKP1 SLC10A6 SLC12A5 SLC12A6 SLC14A1 SLC16A1 SLC16A10 SLC1A4 SLC22A23 SLC23A2 SLC25A1 SLC25A13 SLC25A3 SLC25A32 SLC25A4 SLC25A40 SLC26A4 SLC29A2 SLC30A9 SLC35A2 SLC35A3 SLC35B1 SLC36A1 SLC36A4 SLC38A1 SLC38A10 SLC38A12 SLC38A6 SLC38A7 SLC39A10 SLC3A2 SLC44A1 SLC44A2 SLC48A1 SLC49A4 SLC4A2 SLC4A8 SLC50A1 SLC51B SLC61A1 SLC6A15 SLC6A6 SLC6A9 SLC7A1 SLC7A2 SLC7A5 SLC7A6OS SLC9A9 SLF1 SLIT1 SLIT2 SMAD3 SMAD6 SMAP2 SMARCA2 SMARCD2 SMARCD3 SMC1A SMC4 SMCO4 SMG1 SMG7 SMIM10L1 SMO SMOX SMPD4 SMPDL3A SMTN SMUG1 SNAI1 SNAI2 SNCA SND1 SNRPA1 SNRPB SNRPD3 SNRPE SNTA1 SNX10 SNX25 SNX29 SNX30 SNX5 SOAT2 SOCS3 SOD1 SORL1 SOS2 SOX4 SOX9 SP1 SP100 SPARC SPATA13 SPATA2 SPATS2L SPCS2 SPCS3 SPECC1L SPEF1 SPEG SPG7 SPIDR SPIN1 SPOP SPPL2B SPPL3 SPRED1 SPRED2 SPRED3 SPSB2 SPTAN1 SPTBN1 SPTLC2 SPTY2D1 SQSTM1 SREBF2 SRGAP1 SRGAP2 SRGAP3 SRP54 SRP72 SRPRA SRRM4 SRSF11 SRSF2 SRSF4 SRSF5 SS18L1 SSBP2 SSBP4 SSC5D SSR1 SSR3 ST3GAL6 STAT1 STAT3 STAT5A STAT6 STC1 STEEP1 STIM1 STK10 STK24 STK35 STK36 STK39 STK4 STMP1 STRC STT3A STT3B STX11 STX12 STX1A STX3 STXBP1 SUCO SUDS3 SULF2 SUPV3L1 SURF4 SUSD6 SYDE1 SYNC SYNGAP1 SYNGR2 SYNRG SYT17 SYT7 SYVN1 TAB2 TAF1B TAGLN2 TAOK2 TARDBP TARS1 TBC1D1 TBC1D15 TBC1D2 TBC1D20 TBC1D31 TBC1D5 TBC1D8 TBC1D8B TBCK TBPL1 TBX15 TBX2 TCEA1 TCEAL8 TCF3 TCF7L2 TCIRG1 TCOF1 TEAD1 TECPR1 TECPR2 TECR TEF TENM4 TENT5A TENT5C TFIP11 TGFBR1 TGFBR2 TGM2 THAP7 THBS1 THNSL1 THOC1 THOP1 THRA THSD4 THUMPD3 THYN1 TIA1 TIAM1 TIMM13 TIMM29 TIMP2 TIMP3 TIPARP TIPIN TJP1 TJP2 TKT TLE1 TLE3 TMA16 TMBIM6 TMC8 TMCC1 TMCC3 TMED2 TMED4 TMED7 TMEM120A TMEM120B TMEM129 TMEM132A TMEM147 TMEM150A TMEM184B TMEM201 TMEM203 TMEM205 TMEM208 TMEM259 TMEM263 TMEM39B TMEM40 TMEM74 TMEM87B TMEM9 TMOD1 TMPRSS4 TMSB10 TMSB4X TMX1 TMX3 TMX4 TNC TNFAIP1 TNFAIP2 TNFAIP3 TNFRSF1A TNFRSF21 TNKS TNKS2 TNNT2 TOLLIP TOM1L1 TOMM70 TOP2B TOP3B TOR1AIP2 TOR3A TP53BP1 TP53BP2 TP53INP1 TPCN1 TPCN2 TPD52 TPH1 TPP1 TPPP3 TPRA1 TPRN TPST2 TRA2A TRAF4 TRAF6 TRAM1 TRAPPC11 TREML2 TRIB1 TRIM2 TRIM24 TRIM27 TRIM28 TRIM41 TRIM46 TRIM71 TRIP11 TRIP6 TRMT1L TRMT2A TRNAU1AP TRNP1 TRNT1 TRPC6 TRPM3 TRRAP TSC22D2 TSC22D4 TSEN34 TSHZ1 TSPAN15 TSPAN17 TSPAN31 TSPAN4 TSPAN9 TSPYL1 TTC12 TTC14 TTC17 TTC3 TTC39A TTC9 TTK TTLL7 TUBA1A TUBA1B TUBA4A TUBB TUBB2A TUBB8 TUBE1 TUFT1 TULP4 TUT4 TXNDC15 TXNIP UBA3 UBA52 UBA6 UBAC1 UBB UBC UBE2E1 UBE2W UBE3A UBE4B UBL5 UBQLN2 UBR7 UBTD1 UBXN1 UBXN7 UFD1 UGCG UGDH UGT1A6 UHMK1 ULK1 ULK2 UNC119 UNC13B UNC45A UNC50 UNC5B UPRT UQCC2 UQCC5 USO1 USP1 USP12 USP15 USP22 USP25 USP30 USP34 USP39 USP4 USP42 USP47 USP6NL USP7 USPL1 UTP11 UTP15 UVRAG UXS1 VAMP4 VAMP8 VANGL1 VASH1 VAT1 VCAM1 VCL VCP VDAC2 VEGFA VGF VIL1 VIM VIPAS39 VPS26A VPS26C VPS29 VPS51 VPS72 VPS8 VRK1 VRK2 VTCN1 WARS1 WARS2 WASF2 WASHC4 WASL WBP1L WDFY3 WDR19 WDR45B WDR48 WDR54 WDR6 WDR77 WDR81 WDTC1 WFS1 WHR1 WHRN WIPF2 WTIP WWP2 WWTR1 XDH XIAP XKR4 XPA XPOT XPR1 XRCC2 YARS1 YARS2 YKT6 YRDC YTHDC2 YWHAG YWHAZ YY1AP1 ZBTB18 ZBTB42 ZBTB47 ZC3H11A ZC3H12C ZC3H14 ZC3H15 ZC3H7A ZCCHC2 ZCCHC24 ZDHHC1 ZDHHC16 ZDHHC2 ZDHHC24 ZDHHC4 ZDHHC7 ZDHHC8 ZEB2 ZFHX3 ZFHX4 ZFP3 ZFP36L1 ZFPM2 ZFX ZFYVE21 ZFYVE9 ZGRF1 ZKSCAN3 ZMIZ1 ZMIZ2 ZMYM2 ZMYM3 ZMYM4 ZMYM5 ZNF148 ZNF25 ZNF263 ZNF276 ZNF282 ZNF347 ZNF367 ZNF397 ZNF410 ZNF426 ZNF480 ZNF526 ZNF552 ZNF579 ZNF585B ZNF608 ZNF609 ZNF610 ZNF621 ZNF622 ZNF638 ZNF639 ZNF687 ZNF688 ZNF703 ZNF706 ZNF71 ZNF766 ZNF830 ZNFX1 ZNG1A ZNHIT1 ZPR1 ZSCAN2 ZSWIM4 ZUP1 ZYG11B ZYX ZZZ3

Column: elife-83138.nxml--Genes
Genes (6): ACAN COL10A1 COL2A1 KLF4 NANOG SOX9
